Paper: PMC9941050
Source: Rummagene, which extracts columns of genes from supplementary tables. Genes are given as human symbols even where the study used another organism, and not in the table's order.

Column: 41591_2022_2194_MOESM4_ESM.xlsx-Sheet1-Gene
Genes (7): BLM HFM1 MCM8 MCM9 MSH4 NR5A1 RECQL4

Column: 41591_2022_2194_MOESM2_ESM.xlsx-Supplementary_Table_2-Supplementary_Table_2_List_of_95_known_POI_causative_genes
Caption: We recruited **1**  Supplementary Table 1: Clinical characteristics of 1,030 recruited patients with POI. Supplementary Table 2: List of 95 known POI-causative genes. Supplementary Table 3: Criteria used in this study for classifying pathogenic variants based on ACMG standards and guidelines. Supplementary Table 4: Clinical presentations related to 15 genes identified as having pathogenic or likely pathogenic variants in at least five cases. Supplementary Table 5: Summary sequencing statistics for the POI and control cohorts. Supplementary Table 6: List of 703 genes related to ovarian function. Supplementary Table 7: Summary coverage statistics of coding region of 703 genes for the POI cohort and the control cohort. Supplementary Table 8: Gene function of the 20 novel POI-associated genes and the presumed fucntion of identified LoF variants. Supplementary Table 9: Information of pathogenic or likely pathogenic variants in 242 cases with POI. Supplementary Table 10: Classification of 36 gene sets analyzed in the present study. Supplementary Table 11: Sequence for primers used in the present study. Supplementary Table 12: Cell lines, antibodies and commercial reagents used in the present study
Genes (89): AARS2 ACAD9 AIRE ALOX12B AMH AMHR2 ATG7 ATG9A ATM BLM BMP15 BMPR1A BMPR1B BNC1 BRCA2 BUB1B C14orf39 CLPP COX10 CYP17A1 CYP19A1 DIAPH2 DMC1 EIF2B2 EIF2B4 EIF2B5 EIF4ENIF1 ERCC6 ESR2 FANCA FANCC FANCG FANCM FIGLA FMR1 FOXE1 FOXL2 FSHR GALT GDF9 GNAS HARS2 HAX1 HFM1 HSD17B4 HSF2BP KHDRBS1 LARS2 LHCGR LMNA LRPPRC MCM8 MCM9 MEIOB MRPS22 MSH4 MSH5 NANOS3 NBN NOBOX NOG NOTCH2 NR5A1 NSMCE2 NUP107 PGRMC1 PMM2 POF1B POLG POLR2C POLR3H POR PSMC3IP RCBTB1 RECQL4 SALL4 SGO2 SOHLH1 SPIDR STAG3 STAR SYCE1 SYCP2L TP63 TWNK WDR62 WRN WT1 XRCC2

Column: 41591_2022_2194_MOESM2_ESM.xlsx-Supplementary_Table_6-Supplementary_Table_6_List_of_703_genes_related_to_ovarian_function; 41591_2022_2194_MOESM2_ESM.xlsx-Supplementary_Table_7-Supplementary_Table_7_Summary_coverage_statistics_of_coding_region_of_703_genes_for_the_POI_cohort_and_the_control_cohort
Genes (700): AARS2 AATF ACACA ACAD9 ACOX1 ACVR2A ACVR2B ADAMTS1 ADCYAP1R1 ADRM1 AFF2 AFP AGO2 AGT AGTPBP1 AHR AIRE AKAP1 AKT1 AKT2 AKTIP ALOX12 ALOX12B ALOX15 ALOX5 AMBP AMH AMHR2 ANKRD31 AOX1 APC AQP4 AR AREG ARHGDIA ARID5B ARNT ASAH1 ASH2L ASPM ATG7 ATG9A ATM ATR ATRX AURKA AURKB AURKC AXIN1 BAX BCL2 BCL2L1 BDNF BECN1 BLM BMAL1 BMP15 BMP2 BMP4 BMP6 BMP7 BMP8B BMPR1A BMPR1B BMPR2 BNC1 BRAF BRCA1 BRCA2 BRD4 BRIP1 BRWD1 BTG4 BUB1B C14orf39 C1GALT1 C1orf146 CACNB4 CAMK4 CASP2 CASP3 CAV1 CBFA2T2 CBS CBX1 CBX2 CBX3 CBX5 CCN2 CCNB1IP1 CCNB3 CCND2 CCNJ CCS CD9 CDC20 CDC25B CDC7 CDH5 CDK1 CDK2 CDK4 CDK5RAP2 CDK6 CDKN1A CDKN1B CDKN1C CEBPA CEBPB CEP63 CHD7 CHD9 CHEK2 CHST3 CHST8 CITED2 CKS2 CLPP CNOT6 CNTD1 COX10 CPEB1 CRTC1 CSF1 CSF1R CSF2 CTDNEP1 CTNNB1 CTTN CUL4A CXCL12 CXCR4 CYP11A1 CYP11B1 CYP17A1 CYP19A1 CYP26B1 CYP27B1 CYP51A1 CYP7B1 DAZAP1 DAZL DCAF1 DCAF17 DDB1 DDR2 DDX20 DDX4 DHCR24 DHH DIAPH2 DICER1 DLX5 DLX6 DMC1 DMRT1 DMRTA1 DMRTB1 DMXL2 DND1 DNMT1 DNMT3A DNMT3L DRD2 E2F1 EBF2 EDN1 EDN2 EDNRA EDNRB EEF2K EFNA5 EGF EGFR EGR1 EIF2B2 EIF2B4 EIF2B5 EIF2S2 EIF4ENIF1 ELAVL2 EMX1 EMX2 ERCC1 ERCC2 ERCC4 ERCC6 EREG ESCO2 ESPL1 ESR1 ESR2 ETV5 EXO1 EXOSC10 EZHIP FAAP20 FABP6 FADS2 FANCA FANCB FANCC FANCD2 FANCE FANCF FANCG FANCI FANCL FANCM FBH1 FER1L6 FETUB FEZF1 FGF2 FGF8 FGF9 FGFR1 FGFR2 FHL2 FIGLA FMN2 FMR1 FOS FOXA3 FOXC1 FOXE1 FOXL2 FOXN1 FOXO1 FOXO3 FOXO4 FOXP3 FSHB FSHR FST FSTL3 FZD1 FZD4 FZR1 GABRB1 GADD45G GALT GAS2 GATA4 GATA6 GDF9 GDNF GGT1 GHR GJA1 GJA4 GMNC GNAS GNPAT GNRH1 GNRHR GPR149 GPR3 GREM1 GREM2 GRIP1 H1-8 H2AX HARS2 HAS2 HAX1 HDAC1 HDAC2 HELLS HELQ HES1 HFM1 HGF HIRA HMGA2 HMMR HNRNPK HORMAD1 HORMAD2 HOXA11 HOXA5 HPGD HROB HS6ST1 HSD17B1 HSD17B4 HSD3B2 HSF1 HSF2 HSF2BP HSPB1 HYAL1 HYAL2 HYAL3 ID4 IGF1 IGF2R IGFBP6 IL1A IL1B IL33 IMMP2L INHA INHBA INHBB INSL3 INSR INTS13 IRS2 JAG1 JAG2 JAK2 JDP2 KASH5 KDM1A KDM3B KDR KHDRBS1 KIF18A KISS1 KISS1R KIT KITLG KL KMT2B KPNA1 KRAS LARP7 LARS2 LATS1 LDB1 LEP LEPR LFNG LGR4 LGR5 LHB LHCGR LHX1 LHX8 LHX9 LIN28A LIPC LMNA LRPPRC LRRC8A MAD2L1 MAD2L2 MAGEL2 MAJIN MAP4K4 MAPK1 MAPK14 MAPK3 MARF1 MARK2 MCL1 MCM8 MCM9 MCMDC2 MCPH1 MDM2 MEI1 MEI4 MEIG1 MEIKIN MEIOB MEIOC MEIOSIN MEX3B MGAT1 MIDN MIOS MLH1 MLH3 MMP2 MORC2 MOS MRE11 MRPS22 MSH4 MSH5 MSH6 MST1R MSX1 MSX2 MTA3 MTHFR MTOR NAIP NANOG NANOS1 NANOS2 NANOS3 NBL1 NBN NCOA3 NEDD1 NGF NHLH2 NLRP2 NLRP4 NLRP5 NOBOX NOG NOS1 NOS3 NOTCH2 NPC1 NPC2 NPM2 NPPC NPR2 NR0B1 NR1H3 NR2C2 NR4A1 NR4A2 NR5A1 NR5A2 NR6A1 NRG1 NRIP1 NSMCE2 NSMF NTF3 NTF4 NTMT1 NTRK1 NTRK2 NTRK3 NUP107 NUP133 NUP155 NUP37 NUP43 NUPR1 OAS1 OCA2 ODC1 ORC2 OSR1 OTX1 OTX2 OVOL1 PABPC1L PADI6 PAK1 PALB2 PANX1 PAPPA PARP12 PATL2 PBX3 PCNA PCSK4 PCSK5 PCSK6 PCYT1B PDCD4 PDE3A PDE4D PDGFRA PDGFRB PDHA1 PDK1 PDPK1 PEG3 PEPD PER1 PER2 PGR PGRMC1 PHB1 PHIP PIGA PIK3CA PIN1 PMM2 POF1B POLG POLR2C POLR3H POR POSTN POU1F1 PPARG PPM1A PPM1B PPP2CA PPP2R1A PRDM1 PRDM14 PRDM9 PRDX2 PRKAA1 PRKAA2 PRLR PROK2 PROKR2 PROP1 PRR19 PSEN1 PSMC3IP PTCH1 PTEN PTGER2 PTGS1 PTGS2 PTH2 PTPN11 PTPN6 PTX3 PUM1 RAD21 RAD21L1 RAD50 RAD51 RAD51C RANBP9 RB1 RCBTB1 REC114 REC8 RECQL4 REST RFPL4A RFWD3 RICTOR RNF212 ROR2 RORA RPA2 RPS26 RPS6 RPS6KB1 RPTOR RSPO1 RSPO2 RUNX2 RUNX3 SAFB SALL4 SCAF11 SCAI SCAPER SCARB1 SCD SEBOX SEH1L SELENBP1 SETD2 SETDB1 SETDB2 SETX SGO2 SGPL1 SH2B1 SHOC1 SIGLEC11 SIRT1 SIX4 SKP1 SKP2 SLX4 SMAD1 SMAD2 SMAD3 SMAD4 SMAD5 SMAD7 SMAD9 SMARCAD1 SMC1B SMO SMPD3 SOD1 SOHLH1 SOHLH2 SOX17 SOX3 SOX9 SP1 SPATA22 SPATA24 SPDYA SPIDR SPIN1 SPO11 SRC SRPK1 SST SSTR2 STAG3 STAR STAT3 STAT5A STAT5B STK35 STK36 STRA8 STRAP STS SULT1E1 SUN1 SWSAP1 SYCE1 SYCE3 SYCP1 SYCP2 SYCP2L SYCP3 TAC1 TAC3 TACR3 TAF4B TBPL2 TCF21 TDRD1 TDRKH TERB1 TERB2 TERF1 TERT TET1 TEX11 TEX12 TG TGFB1 TGFBR1 TGFBR2 THBS1 TIAL1 TIMP3 TIPARP TMPRSS6 TNFAIP6 TNFRSF1A TOM1L2 TOP3B TOP6BL TP53 TP63 TP73 TPT1 TRIM37 TRIP13 TSC1 TSC2 TTK TUBB8 TUBGCP4 TUBGCP5 TWNK UBB UBE3A UBR2 UMODL1 UPF3A USP1 USP9X VAX1 VDR VEGFA VGF VRK1 WDR11 WDR48 WDR62 WEE2 WHAMM WNT2 WNT4 WNT5A WRN WT1 WWOX WWTR1 XPNPEP2 XRCC2 YBX2 YTHDC1 YTHDC2 YTHDF2 YY1 ZAR1 ZAR1L ZC3HC1 ZCWPW1 ZFP36L2 ZFPM2 ZFX ZGLP1 ZMYND11 ZNF296 ZP1 ZP2 ZP3 ZP4 ZSWIM7

Column: 41591_2022_2194_MOESM2_ESM.xlsx-Supplementary_Table_8-Supplementary_Table_8_Gene_function_of_the_20_novel_POI-associated_genes_and_the_presumed_fucntion_of_identified_LoF_variants
Genes (18): ALOX12 BMP6 CPEB1 H1-8 HMMR HSD17B1 KASH5 LGR4 MCMDC2 MEIOSIN MST1R NUP43 PPM1B PRDM1 SHOC1 STRA8 ZAR1 ZP3

Column: 41591_2022_2194_MOESM2_ESM.xlsx-Supplementary_Table_9-Unnamed_3
Genes (79): AARS2 ACAD9 AIRE ALOX12 ALOX12B ANKRD31 ATM BLM BMP15 BMP6 BNC1 BRCA2 BUB1B C14orf39 CLPP COX10 CPEB1 EIF2B2 ERCC6 EXO1 FANCA FANCC FANCG FANCL FANCM FIGLA FOXL2 FSHR GALT GDF9 GNAS H1-8 HARS2 HFM1 HMMR HSD17B1 HSF2BP KASH5 LGR4 LMNA MCM8 MCM9 MCMDC2 MEIOSIN MRPS22 MSH4 MST1R NBN NR5A1 NUP107 NUP43 PMM2 POF1B POLG POR PPM1B PRDM1 PRDM9 PSMC3IP RAD51 RECQL4 RFWD3 SGO2 SHOC1 SLX4 SPATA22 SPIDR STAG3 STAR STRA8 SYCE1 SYCP2L TP63 TWNK WDR62 WRN XRCC2 ZAR1 ZP3
